Paper: PMC4081104
Source: Rummagene, which extracts columns of genes from supplementary tables. Genes are given as human symbols even where the study used another organism, and not in the table's order.

Column: supp_gku506_nar-00783-y-2014-File012.xlsx-Table_S4-Table_S4; supp_gku506_nar-00783-y-2014-File012.xlsx-Table_S5-Unnamed_4
Caption: SUPPLEMENTARY DATA
Genes (190): F11R FCF1 PGPEP1 GPN2 PPIL1 PRKAR2A FN3KRP ST6GALNAC4 NBPF3 ELP6 SPRYD3 ZNF320 RNF215 TAX1BP3 SGPP2 OPA3 BPNT1 TAF8 KLHL27 RNF24 KCNK12 DENR CTSB PRR11 GNPNAT1 NOP14 L2HGDH SFXN5 ZSWIM1 H2AZ2 RAB2B SKA1 ZNF623 ICMT ZNF346 PCDHB9 PAICS AFF4 ZFP36L2 ATP6V0E2 SOWAHA ZNF512B APOBEC3C CC2D1B VPS37D MAGT1 NUP43 ZSWIM6 CCDC125 GSDMA GLIPR2 ZNF621 ENAH MRPS16 PSKH1 WDR73 ZNF529 ZNF121 NBPF14 NICN1 MDM4 AQP11 ORMDL3 INPP5B DNAJC22 DCBLD2 PLCXD1 FAABTP PGAM5 RXRA RYK ACER3 STK4 ZNF789 GRM2 TMEM109 MCRIP1 GINS4 DNAJC24 COL4A5 TMEM91 FOXK1 PPDPF VHL SNRPD3 ACBD7 TRMT2B PBX3 NDUFC2 SLC35E3 ZNF329 ZNF573 RIPPLY3 AS3MT LONP2 MEX3C HLA-DOA PEX26 DNAJC30 AP3S2 NUTF2 CILK1 CLN8 SCAMP5 CWF19L1 CHFR NEMP1 SNX11 APAF1 NOL9 FOXD1 RRM2 SEC61A1 SPC24 DUSP18 PHACTR4 DHFR2 RYR1 CA5B SLC25A15 PXMP4 LY6G5B UGGT1 LSM12 ZNF431 RPA4 GNL3L RNFT2 KLHDC3 ZNF517 METTL16 DFFA ATG14 MEX3D SAMD5 CHST6 ESPNL ZYG11B HEATR3 FAM20B CRCP GNE SCD HOXA13 ZFP30 NIBAN2 BRI3BP ANKRD9 SHISA5 RBBP9 SLC19A3 MED18 QPCTL LPP DCAF16 NUDT19 HES6 ZNF786 VOPP1 NMNAT1 ZNF562 ARF1 TMT1A GXYLT2 PARD6G LEMD2 GDPD1 IFNAR1 TXNDC15 CRLS1 PPIA CYCS SCNN1D FOXRED2 RAD1 FUBP3 TRIM65 RBSN IRF2BP2 PCBD2 HIC2 TIPE1 LRP3 MXD4 MMACHC LRCH3 GATD1 MRI1 DCUN1D3 PPM1F

Column: supp_gku506_nar-00783-y-2014-File012.xlsx-Table_S5-Unnamed_11
Caption: SUPPLEMENTARY DATA
Genes (203): CILK1 DCAF16 SKA1 NMNAT1 DCBLD2 ZNF517 ELP6 SPRYD7 APAF1 RBSN GRM2 DNAJC22 ATP6V0E2 ATG14 RAB2B MED18 NOL9 GDPD1 ZSWIM6 ST6GALNAC4 CRLS1 TAF8 ENAH FUBP3 MRPS16 GNL3L ZNF320 ANAPC16 NBPF14 METTL16 SLC35D4 ACER3 LRP3 SLC25A15 GNPNAT1 ZNF562 SFXN5 PHACTR4 F11R C17orf75 RNFT2 PXMP4 MMACHC DENR AFF4 VOPP1 FOXD1 ZFP36L2 TMEM109 PAICS DHFR2 IBA57 NUP43 QPCTL NUTF2 MDM4 GSDMA NEMP1 NIBAN2 DNAJC30 HEATR3 INPP5B ABHD18 RRM2 VHL NDUFC2 GNE PRKAR2A MRI1 PPDPF ACBD7 TRIM65 HOXA13 CA5B PGPEP1 LEMD2 MEX3C OPA3 TAX1BP3 ZNF621 GATD1 VPS37D HLA-DOA TMEM91 KLHDC3 RYK GXYLT2 SNRPD3 WDR73 IRF2BP2 ORMDL3 GLIPR2 PEX26 LSM12 AQP11 IFNAR1 ZNF789 CTSB HES6 NUDT19 SEC61A1 CHFR NICN1 ANKRD9 PPM1F MEX3D ZNF529 PPIA SOWAHA CYCS PCDHB9 SGPP2 LPP ARF1 ZSWIM1 TMT1A AS3MT SPRYD3 DTD2 FOXRED2 MCRIP1 PARD6G CRCP PGAM5 CHST6 NOP14 MAGT1 ZNF346 ZNF329 RNF24 UGGT1 FAABTP CCDC125 THEM6 RIPPLY3 SNX11 RBBP9 ZYG11B ZNF786 CEP20 MXD4 SLC19A3 SLC35E3 ZNF512B ZNF573 FAM20B SPC24 KLHL27 SAMD5 RNF215 RXRA ZNF623 H2AZ2 SCAMP5 RYR1 PLCXD1 CWF19L1 LONP2 PCBD2 PBX3 DCUN1D3 BPNT1 ZNF121 C19orf25 PSKH1 LRCH3 KCNK12 RPA4 DNAJC24 STEEP1 NBPF3 BRI3BP LY6G5B TIPE1 ICMT GPN2 SCD ZNF431 PRR11 L2HGDH HIC2 RUSF1 TRMT2B SMIM7 COL4A5 ESPNL RAD1 CLN8 FOXK1 FCF1 DFFA GINS4 AP3S2 STK4 APOBEC3C FN3KRP ZFP30 SHISA5 TXNDC15 SCNN1D CC2D1B PPIL1 DUSP18
